Paper: PMC8486198
Source: Rummagene, which extracts columns of genes from supplementary tables. Genes are given as human symbols even where the study used another organism, and not in the table's order.

Column: CAS-112-4087-s004.docx-0-Gene
Caption: of IGF2BP2 was associated with reduced survival rate of COAD patients (Figure 1C, Table **S3**)  Table S3  Click here for additional data file
Genes (20): METTL16, FTO, HNRNPC, WTAP, HNRNPA2B1, RBM15, YTHDC2, RBM15B, VIRMA, ZC3H13, ALKBH5, ZCCHC4, CBLL1, METTL14, YTHDF1, METTL3, IGF2BP2, YTHDC1, YTHDF3, YTHDF2

Column: CAS-112-4087-s005.docx-0-Gene
Caption: in COAD# and other genes revealed a total of 300 most relevant genes (Table **S6**)  Table S6  Click here for additional data file
Genes (296): FBXL3, PAPOLG, SNTB1, FNDC3A, NR1D2, USP25, C12orf57, MBTD1, SLC30A1, UTP23, SP3, MOB1B, ADAM17, ACTR2, NCOA3, RBM41, GLS, KIDINS220, USP47, REST, N4BP2L2, OXR1, VPS54, PFN1, PTPN11, PTPN12, MAP3K1, SCO2, PRPF40A, OSTM1, ETHE1, CUL4B, TAF2, NFAT5, SPAG9, GTF2H1, ZNF507, USP6NL, MED13, TAF1B, DPY19L4, TAOK1, RSF1, UBR3, ANKIB1, DCAF17, MKLN1, SEC13, ATP13A3, RBM12B, DPM3, ZDHHC20, PTPN4, SPAST, CREB1, OSGIN2, OSBPL8, VPS36, ZMYM2, PICALM, STAU2, SENP6, RAPGEF2, TRIM33, SPATA13, HECA, UVRAG, PDP1, FAM199X, ELF1, RANBP9, SBF2, NAA16, CAMSAP2, KIF3A, RBM12, ZBTB24, ARHGEF12, INTS6, CWF19L2, RABAC1, SYNCRIP, MAP4K5, BIRC2, AFF4, CEP57, CUL5, BRAF, ZBTB33, FOXN2, SOS1, RBM26, RAB6A, KCTD20, PRP4K, STK3, WBP4, RC3H2, LEMD3, FHIP2A, MAP4K3, HERC4, BCLAF1, ARL5A, PPP6R3, NPAT, FAM91A1, RAB3GAP2, UBXN7, ACAP2, AFTPH, SMG1, U2SURP, RBAK, ROCK2, OSBPL3, PAK2, NUFIP2, TEAD1, PREPL, PHF20, CMTR2, RAB11FIP2, RB1CC1, CEP63, POLR2L, BLVRB, ZMYM5, NCOA2, SPIN1, BMPR2, OBI1, SOCS5, VCPIP1, SLMAP, NF1, MTPN, RIF1, TMEM123, MBNL2, TUBB4B, SLC25A36, ARFGEF1, MCFD2, DDX6, SEC63, B9D2, ZBTB44, PDS5B, AZIN1, CAPN7, TAB3, ALG9, SETDB2, UBR5, PCMTD1, CGGBP1, KPNA1, TASOR, UBE4A, PHF20L1, EFR3A, PAN3, ABI2, ASAP1, AASDHPPT, COBLL1, UBE2V1, ZFYVE16, ZNF148, UHMK1, PTK2, ZBTB41, FBXO3, FBXO11, DHX36, LTN1, NDUFA13, PTBP3, PHACTR2, YTHDF3, RALGAPB, PIKFYVE, ZBTB11, RNF38, ZFP1, ZHX1, XPO4, SERINC1, UBXN2B, LRRC58, NCKAP1, FMR1, SCAF8, STRN, JMJD1C, FAM76B, EHBP1, CBL, TSLIG2, XPO1, GSK3B, LIMS1, GCLC, FNDC3B, KRIT1, USP12, COPE, RASA2, MOSMO, EEA1, STAG2, TBCEL, AKAP11, GABPA, PCF11, PPP4R3B, MRE11, MTMR2, KMT5B, WAC, DIS3, BLTP3B, PPP4R2, ABHD13, GXYLT1, HS2ST1, WWP1, TMEM245, CREBRF, BACH1, PIK3CA, ZNF322, ZNF281, TNKS2, MAP3K7, CCNT2, SCAF11, AVL9, FNIP1, FBXO30, MAP3K2, MRPL55, RICTOR, ALKBH8, CCDC82, WASHC4, PIK3C2A, ZYG11B, STK4, PHF6, SNTB2, ZNF292, TTC14, JRKL, MRTFB, OTUD6B, ZNF12, SNX16, NDUFS7, ZNF217, GOPC, ATRX, TENT4B, NUP58, ITCH, ASXL2, VIRMA, NAA38, UQCR10, LATS1, TPP2, PPP1R2, YAP1, SRSF10, PUM2, TRIM44, TBC1D5, HIPK3, TRIP12, DLG1, BMPR1A, FAM217B, ZNHIT6, CFAP97, ITSN2, EPC2, MAML2, ATP6V1C1, TLK1, KPNA3, ATP5F1D, SEPTIN7, SMURF2, ARID4B, ZFR

Column: CAS-112-4087-s003.docx-0-Gene
Caption: was |cor| = 0.353, and its significance was P = 2.83E ‐ 15 (Table **S5**)  Table S5  Click here for additional data file
Genes (291): R3HDM2, ADNP, ZNF638, NOL10, WDR43, SMC3, EIF2AK2, PRDM4, SENP6, LARP1, AKR7A3, YWHAG, CEP63, FAM117B, BAZ1B, PRP4K, SETD2, TMEM125, PIK3C2A, SET, CLASP1, DHX36, DNAJC2, RASA1, ZBTB39, RBM4, BLTP3A, IPO7, COIL, ACVR2B, PPIG, ZKSCAN1, TOPBP1, SOWAHC, BCOR, STRN, AHCTF1, USP42, LSM10, TAF1D, SIVA1, LSM14A, MSL2, CTNND1, UBXN7, DICER1, RBM27, SF3B1, PSME4, EXOC2, CEP120, TCERG1, TTLL4, SHANK2, PIK3CB, ZNF146, CEBPZ, YIPF4, EIF2A, NSRP1, RBM12B, RAPGEF2, DHX57, RAD17, RSF1, ZNF217, SMARCD1, LUC7L3, EML4, ASXL2, SLTM, JRKL, CENPF, HNRNPUL2, NUP98, CELF1, MSI2, GOLGA4, ZNF445, PATL1, EIF5B, WDR33, RSRC2, SMC4, UQCR10, NCOA6, LRP11, DPM3, CKAP5, BRD7, LMO7, USP47, RBM12, GPBP1, E2F3, SPICE1, CD2AP, CBX1, AFDN, GIGYF2, SP3, LY75, HMGA2, HNRNPU, CCAR1, DENR, PHIP, SUZ12, RASA2, SEC63, PHF10, ANAPC1, UROD, ORC2, RBM39, NDUFA6, RRN3, ZC3H11A, IGF2BP2, KDM3A, LTV1, AFTPH, FOXO3, OPA1, PUM2, PTPRK, SMIM15, PIK3R4, GEMIN5, DOP1A, ROCK2, COBLL1, KTN1, RBBP6, SPAST, KMT5B, SSB, DDX46, FAF2, LRP6, CCNT2, FBXO45, TGOLN2, ZSCAN29, TEAD1, ACTR2, BCLAF1, PBX2, CHD7, KIF21A, SENP2, KLHL23, CWC27, TRMT11, KMT2A, PTPN11, POU2F1, KHDRBS1, LUC7L2, FXR1, YEATS2, HNRNPA1L2, ATXN7, ZNF621, BCL9, CIRSR, TOP1, RABAC1, STK4, DNAJC14, IFT54, ZFP62, TUG1, NFE2L3, TFCP2, TTC17, RBAK, ZBTB2, NFE2L2, TLK2, MPZL3, YTHDC1, KIDINS220, AMMECR1L, BLVRB, CHD6, RIF1, FUBP3, PIGX, GPATCH8, JMJD1C, U2SURP, SMC6, SMG7, PRPF40A, IWS1, ZBTB24, NUP153, CWC22, UGGT1, CCND1, TMEM260, E2F6, SLC4A1AP, ATP6V0B, MYL6, EHBP1, ZNF608, ZKSCAN8, UPF2, XPO1, PPT2, PNISR, PHF3, FNBP4, KIF5B, RNASE1, ITSN2, THOC2, TSC22D2, ZNF195, NOL8, TOP2B, OGA, ZNF664, KDM3B, EAF1, MED13L, SETD5, AVL9, TARDBP, ZNF507, YAP1, SNX25, TRIP12, ATP6V0D1, LCOR, NF1, UBXN4, WDR75, ZFHX3, PNN, CTR9, ATP13A3, NOP58, LATS1, TET3, SYNCRIP, HNRNPA3, MPHOSPH10, TP53BP2, GUK1, ZNF197, RPRD2, DCAF16, KDM2A, NCBP2, FMNL2, GMPS, ZC3H13, SCAF8, DSP, RBM6, STK39, UFL1, ZFC3H1, SMG1, PKP4, SLC38A1, CHD1, RPAP3, TLK1, SPRED2, SREK1, GXYLT1, PAK2, AGO2, ESF1, PRRC2C, RBM25, MAP7, TMEM41A, VPS54, FAM135A, QTRT2, SUDS3, CASP8, CDV3, SOS1, GSK3B, PRPF38B

Column: CAS-112-4087-s006.docx-0-Gene
Caption: Table S1  Click here for additional data file
Genes (5): CCN1, IGF2BP2, CCN2, GAPDH, YAP1
